Source: Rummagene, which extracts columns of genes from supplementary tables. Genes are given as human symbols even where the study used another organism, and not in the table's order.

Genes (37): ITGB1 HDAC6 ITGB7 MTOR UBE2I IGF2R EGFR SRC SLC5A1 HDAC1 MDM2 SELP CASP1 ITK PTPN2 HDAC2 F11 ERBB2 MRGPRX1 PTPRC TERT MAPK1 PPIA IL1B SELL OPRD1 IL2 MET ITGB2 SIRT2 NR3C1 TNF ADAM17 MAP3K8 PLA2G2A NOD2 SELE
Column: antibiotics-12-00005.nxml--Genes
Caption: Furthermore, there was a relationship between co-localization and shared protein domains (Figure 8A). In **Table 3**  Topological parameters of the targeted proteinsTNFEGFRSRCIL2IL1BPTPRCITGB1ERBB2MAPK1MTORMDM2ITGB2HDAC1NR3C1TERTMETSELLCASP1HDAC6NOD2SELESELPADAM17SIRT2ITKHDAC2PTPN2ITGB7PLA2G2AUBE2IPPIAMAP3K8IGF2ROPRD1SLC5A1F11MRGPRX1

Paper: PMC9854906
